Paper: PMC8201181
Source: Rummagene, which extracts columns of genes from supplementary tables. Genes are given as human symbols even where the study used another organism, and not in the table's order.

Column: ijms-22-06093.nxml--Protein_Name
Caption: of false-positive interactions. The list of potential binding partners of ABCD2 is given in **Table 1**  List of proteins identified in co-immunoprecipitated ABCD2-EGFP complex by liquid chromatography coupled with tandem mass spectrometry (modified from [28])ABCD2FAAH1AT2A2AT1B1PON1ABCD1ABCD3CBR4AT2B1SPTN1ACSL3ACSL5FUMHRPN2
Genes (9): ABCD1, ABCD2, ABCD3, ACSL3, ACSL5, CBR4, FAAH, PON1, RPN2
